Paper: PMC9768231
Source: Rummagene, which extracts columns of genes from supplementary tables. Genes are given as human symbols even where the study used another organism, and not in the table's order.

Column: fcvm-09-1022988.nxml--HDACs
Caption: to these examples, and the HDACs related to EndMT are summarized in the following **Table 1**  Effects of HDACs on EndMTInducing EndMTHDAC1HDAC2HDAC3HDAC4HDAC8HDAC9SIRT4SIRT6Inhibiting EndMTSIRT1SIRT3SIRT7
Genes (11): HDAC1, HDAC2, HDAC3, HDAC4, HDAC8, HDAC9, SIRT1, SIRT3, SIRT4, SIRT6, SIRT7
